Source: Rummagene, which extracts columns of genes from supplementary tables. Genes are given as human symbols even where the study used another organism, and not in the table's order.

Genes (5): GAPDH HAT1 HDAC1 HDAC2 HDAC3
Column: ADVS-6-1801483.nxml--Gene
Caption: Real‐Time Polymerase Chain Reaction: qRT‐PCR was used to quantify the mRNA expression levels of HDAC**1**  Primer sequences for qRT‐PCRGAPDHHDAC1HDAC2HDAC3HAT1

Paper: PMC6364489
